Paper: PMC10750065
Source: Rummagene, which extracts columns of genes from supplementary tables. Genes are given as human symbols even where the study used another organism, and not in the table's order.

Column: main.nxml--Gene
Caption: expected, an activating p.V600E mutation in exon 15 of the B-RAF oncogene was detected (**Table I**)  Molecular examination of the ameloblastoma using next generation sequencing of a panel of 19 different genes. Activating B-RAF V600E mutation was detectedALKBRAFCTNNB1EGFRERBB2FGFR1FGFR2FGFR3FGFR4IDH1IDH2KRASMAP2K1METNRASPIK3CAPTENROS1TP53
Genes (19): TP53, ROS1, MET, MAP2K1, NRAS, ERBB2, FGFR3, FGFR1, IDH2, FGFR2, ALK, EGFR, BRAF, IDH1, PTEN, PIK3CA, CTNNB1, KRAS, FGFR4
